Gene lists read by software from the paper's tables and supplementary files (Rummagene). Names were converted to human gene symbols, whatever the organism studied; row order is not kept.

Genes (7): CASP1, IFNG, IL1B, IL6, SQSTM1, TNF, TNFAIP3
Column: ijcn-19-4-001.nxml-Table_6-Unnamed_0

Paper: PMC12593151
